Paper: PMC3760018
Gene lists read by software from the paper's tables and supplementary files (Rummagene). Names were converted to human gene symbols, whatever the organism studied; row order is not kept.

Column: v1.xml-Table_1-Domain
Genes (5): AGBL4, AGBL5, AGBL2, AGBL1, AGBL3
